Gene lists read by software from the paper's tables and supplementary files (Rummagene). Names were converted to human gene symbols, whatever the organism studied; row order is not kept.

Genes (713): USP6NL, MACF1, PANX1, FBXL14, USPL1, BICD1, NHS, CPD, TTL, EGFR, DISP1, EIF4G1, CNST, KCNC4, SFMBT2, SIN3A, NAV1, BCL9L, OLFM1, FEM1A, TANC2, SYDE1, OSBPL11, GALNT2, SPTBN1, ZNF644, VIRMA, AMOTL1, CRTC3, FAM135A, UBQLN2, SEC16A, RGMB, IPO9, KIAA0232, MTF1, THBS1, FBXO31, LRRC8A, RAI1, PHLPP2, MSH6, FKBPL, FZD5, ZFC3H1, CAMSAP2, HDHD3, DLG5, FAF2, ADCY9, ABL2, DUSP16, SACK1H, ADCY3, RNF24, MET, SF3B3, TMEM203, ZMYND8, RAPH1, ARHGEF7, NPAT, TXNDC11, TMEM186, ZSCAN12, CIC, BTBD7, MEGF9, CLEC16A, BTN3A1, ZSWIM6, B3GNT9, RREB1, KDM6A, FAM156B, ATMIN, SETX, ZSCAN29, ZBED1, PRKX, USP9X, MED26, ARID1B, MAML1, ITPRID2, FASN, ZNF831, NOL6, CUX1, WSCD1, KLHL21, SIPA1L1, TBC1D24, TOMM40L, NUAK2, MYORG, DMXL1, SNX33, PPM1D, ASB13, UBE2O, TTPAL, TOM1L2, ETV3, NR3C1, ARHGAP5, FOXK2, VPS53, SH3BP4, RXRA, PELO, CCDC127, TRRAP, MTHFR, BIRC6, FOXK1, CEP350, APBB2, TADA2B, CCNT1, PTPN3, AFF1, TUG1, ZC3H4, AP5B1, ZNF75A, BCOR, PDE10A, XYLT1, PAQR4, ZBTB5, ZBTB45, FHDC1, MAP3K3, SMAD3, NACC2, NCOA6, ZNF148, NEO1, ZDHHC14, YTHDF2, SON, EARS2, MBP, PLXND1, DOCK5, CBX4, NCEH1, IP6K1, MAPK4, ANKS6, USP19, SHROOM3, USP34, PPP1R15B, CHAC1, GLG1, LRRC8D, CSRNP1, TRIM32, CYBC1, SPECC1L, CHST3, SH3PXD2A, RNF213, NEU3, AKAP13, APC, IL6R, GPR161, NFE2L1, PALB2, CYREN, POFUT3, MARVELD1, FOXN3, MGAT5, CDYL, TRAK1, PPARGC1A, INSR, STIM2, FZD9, MEX3C, JAG2, KHNYN, NRIP1, BPTF, DGKD, CSF1, SETDB1, KIF3B, CNNM2, ST3GAL2, MLLT1, FJX1, CENPF, AHDC1, TNRC18, KLHL29, REST, KIF1B, TMEM51, PHF3, ZBTB39, MTMR3, PLCG1, ZNF35, MN1, SETD2, ZNF57, GOLGB1, ZNFX1, TULP4, ZNF451, ZNF445, OXSR1, MYO9B, SRCAP, ZNF700, NDOR1, PI4KB, TRPS1, BTN3A2, KIAA1958, SMURF1, QRICH1, CASKIN2, STK35, TTC28, ZXDA, PPRC1, ERRFI1, SLC7A1, TNS3, NOTCH2, HARBI1, ARHGAP21, TENT4A, IVD, PLEKHG2, RPUSD2, RAB11FIP1, TICAM1, SLC25A29, C19orf12, ICOSLG, BRD3, SEMA6D, CHST15, RUSC2, CDC42EP3, USP47, CCNT2, SETMAR, TTI1, ZFYVE26, CTTNBP2NL, TRERF1, RAB11FIP5, SKI, UPF1, LRRN2, CNOT1, KCTD20, ERC1, ZNF646, ZBED4, CSTF2T, HECTD1, PIP4K2B, MBTPS1, CTNND1, CKAP5, RGP1, GJC1, MLXIP, VPS39, NR1D2, MCL1, HASPIN, RBM15B, RCL1, PLEKHM2, FAM78A, TRAF6, SPSB2, PHF12, ASXL2, CAMKK1, EHMT1, CSTF1, AMOTL2, GEMIN5, ZNF8, SUOX, FEM1C, ESS2, AMBRA1, DSEL, TNFAIP1, OGDH, B3GALT6, DAG1, ANKRD33B, ZBTB10, TASOR, C14orf119, SOCS5, ARID5B, AFAP1, PGBD1, LATS1, FIGNL1, ADAR, NUAK1, RHOBTB1, CNNM4, ZBTB40, MTCL2, PWWP2B, UBN1, TSHZ2, FANCM, TRIM56, PDZD8, TRIP12, ZNF592, CAND1, RLF, KDM2A, TRAM2, ZNF473, RAF1, PER1, PTPN14, POLR1A, RASAL2, FBXO42, PPARGC1B, ZZZ3, ZFX, ANKLE2, ZNF275, TIGD5, PLXNA2, PIK3R4, RAB40C, TSHZ1, TOR1B, SCAF8, ATP11A, SCARA3, KIF13A, BLTP2, CBFA2T2, ZXDC, TATDN2, TBC1D25, CLCN4, AHNAK2, MTUS1, ANKRD52, TAB2, ABL1, DDHD1, SETD5, FOXO1, CHD8, ARID2, KIAA1671, ITGA3, NFYA, THAP11, EPHA2, REXO1, UNKL, AHRR, RCOR1, CDK12, RPRD2, ZNF813, CELSR2, PLEKHG3, TMCC1, ALKBH4, ZNF12, RUNDC1, TSC22D1, ZFP64, EXOC8, CBX2, POGK, IRF2BP2, RNF144B, MRTFB, L3MBTL2, ZBTB7B, MYPN, XXYLT1, BTBD3, PTCH1, SLC35E2B, PTGR3, PEG10, PHLDB2, FUT1, RHOBTB2, ZNF808, ALMS1, ZNF865, IGF1R, PPM1B, ZNF146, ZNF707, AARS1, LMTK2, RNF26, QSOX2, NUP50, RPS6KB1, ANKRD28, JPH1, MAP1S, CLN8, NIPBL, PODXL, NCOR1, C10orf88, ZFHX3, FIGN, MSL2, WNK1, TENT5B, CANT1, ZNF460, FBXL18, PRRC2B, PLEC, HUWE1, PWP2, SLC30A1, PHF20, PLEKHF2, SLC35E1, PSME4, DSE, JMJD1C, UBE3B, GNAZ, GOLGA3, ZNF496, NCOA1, DYNC1H1, FRAT2, SERTAD2, DCLRE1B, RHOB, ZNF398, RTL10, H6PD, HPS6, ICAM1, TTLL4, LRRC14, ASH1L, CDK13, CHML, PRDM4, KBTBD6, KLF4, KDM3B, ZXDB, PIK3CB, ZBTB38, MARS2, TBC1D16, SIK3, NSD1, ADNP, FBXW2, ACVR1, ZNF609, MAPK6, GCC1, ZNF134, SHISAL1, NDST1, ST3GAL1, MAPKBP1, EXTL3, SERTAD3, B3GNT2, DNAJC5, VPS18, ZNF503, FOXO3, ELF2, MGA, DENND5A, RTL6, ZEB2, ARHGAP35, PRR12, GEMIN4, SPRY2, MYLIP, CCNF, CABLES1, BRPF1, ZCCHC2, SSH1, TIPARP, FAM53B, UPF2, DIXDC1, PXDN, AGAP1, FBXO34, ST6GAL1, ZNF324, ZFP30, LUZP1, FEM1B, SNRK, HEG1, CHSY1, ITGA5, ANKRD17, DCAF5, RPP25, KANSL3, MTMR4, ARID1A, PRSS23, SLC25A28, ATP9A, HPS4, NKRF, TBL1X, URGCP, MSANTD3, YTHDF1, ARHGEF12, IQSEC1, A4GALT, SUGP2, KCTD2, NCKAP5, ZNF623, MGAT2, MAP2K4, IRS2, AMMECR1L, LARS2, WNT6, GFOD2, VANGL1, TNRC6B, FAM20C, BCL7A, CHD9, SLC12A7, KDM5A, TNRC6A, MOGS, ZNF687, PTPRJ, CHPF2, GDF11, KIAA1549, AKAP1, FAT1, AP1G1, ARHGAP32, PPP4R1, NUP214, SPATA2, NUDCD3, ZNF263, ZBED6, CENPO, USP42, USP10, PTGFRN, ZHX3, ARSG, SRRM2, SLC16A5, ZBTB2, MYO10, TSPYL1, FBXO30, ARFGAP1, INTS5, TCF19, TRIO, REPIN1, TRAF3, PDPR, VCPIP1, GGA3, URB1, MAPK7, ASXL1, PRMT2IP, ITPRIP, PIP5K1C, NFIL3, USP38, PKP4, KIDINS220, LARP1, KAT6A, ADCY7, PPP1R26, DAGLB, PIK3C2B, TCF20, RBM12, ATXN1L, HCFC1, GTF3C4, TEX2, DHX33, ITPKB, SMCR8, ZRANB1, CAMSAP1, SMG8, GCNT2, PRRC2A, DYRK2, CHST14, ZBTB22, KBTBD2, SEPHS2, SLFN12, LNPEP, THADA, METTL16, ALG2, TBC1D9B, KANK4, ZCCHC14, MAP3K9, FHIP1A, ZNF629, LATS2, FBXO46, SFMBT1, SGSH, RBM15, PPP1R9A, PEAK1, LRP4, ZNF526, C6orf89, HIP1, ASB6, ZKSCAN1, DOT1L, GAPVD1, TMEM223, FHIP1B, CEBPA, KNL1, PURB, CDKL5, TMEM231, WDR89, PYGO1, DIDO1, KLHL18, NT5DC3, LIG4, FZD1, NSD2, ZNF317, ZNF544, MID1, MFHAS1, ANKRD11, KLF13, SPATA13, SPEN, AMIGO1, HEATR1, ZNF202, SACK1D, TENT5C, RNF139, PCYOX1, SIK2, PFKFB3, ALDH1B1, ABCC1, TASOR2, KIAA0513, YTHDF3, USP31, MED13L, DLX4, MECP2, ZBTB34, AHNAK, CEP250, URB2, CELSR3, GNA12, MKI67, HS6ST3, TRIB1
Column: 12943_2025_2424_MOESM1_ESM.docx-6-RPTOR

Genes (222): TRAF3IP2, FBXL19, PGAM1, DCBLD1, MTHFD1L, MFAP3, TMOD3, LATS2, ASPH, UPP1, SPRYD7, GFPT2, PTP4A1, LBP, TGFBI, SEC63, PTTG1IP, SLC52A2, PTPN12, C1orf74, ITGA3, SLC35F5, IMPDH1, STC1, ZNF134, AKAP11, CXCL8, ITGA5, PMEPA1, AGFG1, OPN3, ZDHHC8, BACE2, FADD, VEGFA, PDF, EGLN1, TMEM87B, KLHL17, KBTBD2, ENTREP3, LONP2, PON2, DSE, BZW1, SERPINH1, FKBP9, NME2, MMP1, CXCL1, SLC37A3, STX1A, FBLIM1, C1GALT1, IPO7, MSRB3, SERINC3, TAF1A, HEPHL1, MTCL1, PCMT1, FNDC3B, SLC41A1, RNF6, TNFRSF11B, CYP51A1, ACLY, WASHC4, AIDA, FHOD1, TNFAIP6, MAP7, TRAM1, CCDC71L, FAM20C, PGM3, PDK1, ZC3H15, KPNA3, ANGPT2, ERO1A, ZNF696, TMEM9, CLTC, CD59, HGS, LOXL2, PIEZO1, LRRC41, GLG1, MICA, LDLRAD3, PDIA6, RHOD, ARMCX1, ZC3HAV1L, ZDHHC4, NUS1, PRRG1, IGF2R, GLT8D2, LPCAT1, GALNT3, FKBP10, CAVIN3, SLC22A3, LIF, SNX9, DLL4, FEZ1, SLC16A3, SULF2, KIRREL1, SDF4, P4HA1, AIG1, CPLX1, AGPAT3, DSG2, EIF3H, CCDC68, SPP1, KHNYN, ZNF281, C1QTNF1, AK4, CLIC4, FASN, PGK1, SLC19A1, SLC9D1, TNFRSF10D, IBTK, ABL2, HGH1, SEC23A, HUS1, ADAM9, SPRY4, COPA, ITGB1, TFPI, EPS15, SEMA3A, CDA, CD46, NUP58, SHC1, C6orf120, MGAT2, TMEM181, ULBP2, IGSF8, MMP3, MYO10, LRCH1, PXDN, TM9SF1, TFRC, RAD50, APLN, SERPINE1, IL1B, ANO6, COL4A1, CHPF, SMYD2, POFUT4, PIP4P2, MOCS1, AGPAT4, SCRN1, ESM1, SEZ6L2, MATN3, PTPRM, SEC24A, ERG, EXT1, ASL, IARS2, ESD, DCPH1, CXCL5, EMC6, C5orf46, NRP1, PLOD3, MCAM, ZNF776, LUZP1, VARS1, ANTXR1, NAMPT, PPBP, ACKR3, CXCL3, FBXL18, WWC2, OSMR, SLC39A1, NME4, P4HA2, PLOD2, LDHA, YWHAG, CLDN12, ELOVL1, SLC33A2, ACTR3, KCNK15, ADCY7, INHBA, SUMF2, ZDHHC9, PVR, GALNT2, PFKFB4, IL1A, ABTB2, MSMO1, CXCL2
Column: 12943_2025_2424_MOESM1_ESM.docx-7-EREG

Genes (13): RAF1, PXN, ERBB3, YBX1, SERPINE1, RPTOR, RPS6KB1, CCND1, RAD51, ACACA, CDH2, MYH9, FASN
Column: 12943_2025_2424_MOESM1_ESM.docx-8-HSPA1A

Paper: PMC12369095
